Paper: PMC12767904
Source: Rummagene, which extracts columns of genes from supplementary tables. Genes are given as human symbols even where the study used another organism, and not in the table's order.

Column: NIHMS2125815-supplement-5.xlsx-Peptides_-_proteins-Unnamed_4
Genes (535): ABLIM1, ACIN1, ACTA2, ACTB, ACTN1, ACTN4, ACTR2, ACTR3, ACTR3B, ADAR, AFG2B, AGO1, AGO2, AGRN, AHCYL1, ANXA2, AP2A1, AP2B1, APC, AQR, ARHGAP11A, ARHGEF1, ARHGEF2, ARPC2, ARPC3, ARPC4, ARPC5L, ATAD3A, ATAD3B, ATP5F1B, ATXN2L, AZGP1, BANF1, BCLAF1, BIN3, BLM, BLMH, BST2, BYSL, C11orf98, C4A, CAD, CAPN1, CAPRIN1, CAPZA1, CAPZA2, CAPZB, CASC3, CAT, CCAR2, CCDC86, CCDC88C, CDC5L, CDSN, CEP131, CEP135, CFL1, CGN, CHTOP, CIT, CLK2, CLK3, CLTC, COIL, CORO1A, CORO1C, CORO2A, CPA4, CPSF1, CPSF2, CPSF3, CPSF4, CRNKL1, CSDE1, CSTF3, CUL3, CUX2, CWC22, DAPK3, DARS1, DBN1, DBT, DDX1, DDX17, DDX18, DDX20, DDX21, DDX23, DDX39B, DDX5, DDX50, DDX52, DDX54, DDX6, DES, DHX15, DHX16, DHX30, DHX36, DHX37, DHX8, DHX9, DIMT1, DKC1, DLAT, DMBT1, DNAJC13, DNAJC16, DNAJC9, DOCK8, ECM1, EEF1A1, EEF2, EFHD1, EFHD2, EFTUD2, EHD1, EIF2AK2, EIF3A, EIF4A1, EIF4A2, EIF4A3, EIF6, ELAVL1, EPRS1, EXOSC10, EXOSC9, F5, FAM120A, FAM120C, FAU, FBL, FGD6, FIP1L1, FLII, FLNA, FLNC, FLOT1, FLOT2, FMR1, FXR1, FXR2, G3BP1, G3BP2, GAPDH, GEMIN4, GGCT, GGH, GLB1, GNAI1, GNAI2, GNAI3, GNAQ, GNAS, GNB1, GOLGA2, GOLGA3, GSN, GTF2I, GTF3C3, GTPBP4, H1-1, H1-10, H1-2, H1-5, H2AC1, H2AC4, H2AZ2, H2BC1, H2BC3, H3-4, H4C1, HADHA, HIP1R, HNRNPA1L2, HNRNPA2B1, HNRNPA3, HNRNPC, HNRNPCL3, HNRNPDL, HNRNPF, HNRNPH1, HNRNPK, HNRNPL, HNRNPM, HNRNPR, HNRNPU, HNRNPUL1, HNRNPUL2, HP1BP3, HRG, HSD17B4, HSP90AA1, HSP90AB1, HSP90B1, HSPA1A, HSPA1L, HSPA2, HSPA5, HSPA8, HSPA9, HSPD1, IARS1, IK, ILF2, ILF3, IMMT, IMPDH2, INA, IQCB1, IQGAP1, KARS1, KEAP1, KHNYN, KIF11, KIF15, KIF23, KIF2A, KLHL8, KPLCE, KPNA1, KPNA2, KPNB1, KRR1, LARP1, LARP1B, LARP4, LARP4B, LARS1, LCK, LCP1, LIMA1, LMNA, LMNB1, LMNB2, LMO7, LONP2, LRCH4, LRRFIP2, LSM12, LUC7L2, LUZP1, LYZ, MACROH2A1, MAD1L1, MAGOHB, MAP7D1, MATR3, MCM3, MCM5, MFGE8, MOV10, MPRIP, MTREX, MX1, MYBBP1A, MYH10, MYH11, MYH9, MYL12A, MYL6, MYL6B, MYO18A, MYO1A, MYO1C, MYO1D, MYO1G, NAP1L1, NAT10, NCBP1, NCBP3, NEURL4, NOL6, NOLC1, NOM1, NOP2, NOP56, NOP58, NPM1, NSF, NUCLEOLIN, NUFIP2, NUP50, NUP93, NXN, OGDH, PABPC1, PABPC4, PABPC4L, PABPN1, PAG1, PALM2AKAP2, PCBP1, PCBP2, PCNT, PDCD11, PGAM5, PIP, PLBD1, PLEC, PLRG1, PNN, POF1B, POLDIP3, PPP1CA, PPP1CB, PPP1CC, PPP1R12A, PPP1R9A, PPP1R9B, PRDX1, PRDX2, PRKRA, PRMT5, PRPF19, PRPF3, PRPF40A, PRPF6, PRPF8, PRPH, PRSS1, PRSS3, PSMA2, PSMB3, PTBP1, PTBP3, PURA, PWP2, RAB33A, RALY, RARS1, RASAL3, RBM14, RBM15, RBM17, RBM39, RBM8A, RBMX, RFC1, RFTN1, RMI1, RNH1, RNPS1, RP2, RPA1, RPA2, RPA3, RPL10, RPL10A, RPL11, RPL12, RPL13, RPL14, RPL15, RPL17, RPL18, RPL19, RPL21, RPL23, RPL23A, RPL24, RPL26L1, RPL27, RPL27A, RPL29, RPL3, RPL31, RPL34, RPL35A, RPL37A, RPL4, RPL6, RPL7, RPL7A, RPL8, RPLP0, RPLP1, RPLP2, RPS10, RPS11, RPS12, RPS13, RPS14, RPS15A, RPS16, RPS17, RPS18, RPS2, RPS20, RPS23, RPS24, RPS25, RPS26, RPS27L, RPS3, RPS3A, RPS4X, RPS6, RPS7, RPS8, RPS9, RRP1, RRP1B, RSL1D1, RTCB, RTRAF, RUVBL1, RUVBL2, SAFB, SAP18, SART1, SBSN, SCLT1, SF1, SF3A1, SF3A3, SF3B1, SF3B2, SF3B3, SF3B4, SF3B6, SFPQ, SHKBP1, SIPA1L1, SKP1, SLC25A4, SLC25A5, SLTM, SMC1A, SMC3, SMU1, SNRNP200, SNRPA1, SNRPB, SNRPD2, SNRPE, SNW1, SPECC1L, SPTAN1, SPTB, SPTBN1, SRPK1, SRRT, SRSF1, SRSF10, SRSF3, SRSF4, SRSF5, SRSF7, SRSF9, SSB, SSBP1, SSH2, SSRP1, STAG2, STAU1, STAU2, STRBP, SUN2, SUPT16H, SVIL, SYCP1, SYNCRIP, SYPL1, TADA2B, TARDBP, TBC1D4, TBL3, TDRD3, TFCP2, THBS1, THOC1, THOC2, THOC6, THRAP3, TMOD3, TMPO, TOP1, TOP3A, TPRN, TRA2A, TRA2B, TRIM27, TRIM28, TSLIG3A, TUBA1A, TUBA1B, TUBB, TUBB1, TUBB2A, TUBB3, TUBB4A, TUBG1, TUBGCP2, TUBGCP3, TWF1, TWNK, TXN, U2AF2, U2SURP, UBA52, UBE2J2, UBP1, UGP2, UNC45A, UPF1, UPF2, UPF3B, USP10, USP7, UTP14A, UTP18, VCP, VIM, VIRMA, VPS35, WDR3, WDR33, WDR36, WDR43, WTAP, XAB2, XRCC5, XRCC6, XRN2, YBX1, YTHDF2, YWHAB, YWHAZ, ZC3H11A, ZC3H14, ZC3HAV1, ZCCHC3, ZFR, ZNF326

Column: NIHMS2125815-supplement-5.xlsx-Peptides_-_proteins-Unnamed_11
Genes (394): ABCC2, ACIN1, ACTA2, ACTB, ACTN1, ACTN4, ACTR2, ACTR3, ACTR3B, ADAR, ANKRD35, ANXA2, AP4E1, AQR, ARPC2, ARPC4, ATAD3A, ATXN2, ATXN2L, AZGP1, BCLAF1, BLMH, BRD10, BRIX1, BST2, BYSL, CAPRIN1, CAPZA1, CAPZA2, CAPZB, CARD11, CASC3, CAT, CCT2, CCT3, CCT4, CCT5, CCT6A, CCT7, CCT8, CDSN, CELSR3, CEP85, CFAP44, CFL1, CHERP, CLASRP, CORO1A, CORO1C, CORO2A, CPSF1, CPSF2, CRNKL1, CWC22, DAPK1, DBN1, DDRGK1, DDX1, DDX17, DDX18, DDX21, DDX3X, DDX3Y, DDX5, DDX50, DDX54, DDX6, DENND4B, DES, DHX15, DHX30, DHX36, DHX37, DHX8, DHX9, DMBT1, DNAJC9, DOCK8, EBNA1BP2, ECM1, EEF1A1, EFHD1, EFHD2, EFTUD2, EIF2AK2, EIF3A, EIF3B, EIF3C, EIF3D, EIF3E, EIF3F, EIF3G, EIF3H, EIF3I, EIF3K, EIF3L, EIF3M, EIF4A1, EIF4A2, EIF4A3, EIF4G1, EIF6, ELAVL1, F5, FAM120A, FBL, FGD6, FIP1L1, FLII, FLNA, FLOT2, FMR1, FXR1, FXR2, G3BP1, G3BP2, GAPDH, GGCT, GNAI2, GNAI3, GNB1, GNL1, GSN, H1-1, H1-2, H1-5, H2AC1, H2AC4, H2AC7, H2AZ2, H2BC1, H2BC3, H3-4, H4C1, HAL, HNRNPA3, HNRNPF, HNRNPH1, HNRNPK, HNRNPM, HNRNPR, HNRNPU, HSP90AA1, HSP90AB1, HSPA1A, HSPA1L, HSPA2, HSPA5, HSPA8, HSPA9, HSPD1, IKZF1, IKZF2, ILF2, ILF3, INA, INVS, IPO5, IQGAP1, IRF2BPL, KPNA2, LACRT, LARP1, LARP4, LARP4B, LBR, LCP1, LIMA1, LMNA, LMNB1, LMNB2, LMO7, LRCH4, LSM12, LUC7L2, LUC7L3, LYZ, MACROH2A1, MACROH2A2, MAGOHB, MAP7D1, MATR3, MCRIP2, MEX3A, MFGE8, MIS18BP1, MOV10, MPRIP, MRPS22, MYH10, MYH11, MYH9, MYL6B, MYO18A, MYO1C, MYO1D, MYO1G, NAP1L1, NAT10, NCBP1, NCOA5, NEDD4, NEDD4L, NOLC1, NOM1, NONO, NOP56, NOP58, NPM1, NUCLEOLIN, NUFIP2, NXN, OGDH, PABPC1, PABPC4, PABPC4L, PALM2AKAP2, PGAM5, PNN, POF1B, POLDIP3, PPP1CA, PPP1CB, PPP1CC, PPP1R12A, PPP1R3E, PPP1R9A, PPP1R9B, PRDX1, PRDX2, PRKDC, PRMT1, PROP1, PRPF38A, PRPF8, PRPH, PRRC2A, PRRC2B, PRRC2C, PRSS1, PRSS3, PYCR1, PYCR2, RALGAPB, RAPGEF2, RBBP6, RBM15, RBM17, RBM39, RBM5, RBM6, RBM8A, RBMX, RIOX1, RNH1, RNPS1, RPL10, RPL11, RPL12, RPL13, RPL14, RPL15, RPL17, RPL18, RPL19, RPL23, RPL23A, RPL24, RPL26L1, RPL27, RPL27A, RPL29, RPL3, RPL30, RPL34, RPL35, RPL35A, RPL36, RPL37A, RPL38, RPL4, RPL5, RPL6, RPL7, RPL7A, RPL8, RPLP0, RPLP1, RPLP2, RPS10, RPS13, RPS14, RPS15A, RPS16, RPS18, RPS2, RPS20, RPS23, RPS24, RPS25, RPS26, RPS3, RPS3A, RPS4X, RPS6, RPS8, RPS9, RSL1D1, RTCB, RTRAF, SAFB, SAFB2, SAP18, SF3A1, SF3A3, SF3B1, SF3B2, SF3B3, SF3B4, SF3B6, SFPQ, SIPA1L1, SLC25A4, SLC25A5, SLTM, SMC2, SMR3B, SNRNP200, SNRPB, SNW1, SPECC1L, SPTAN1, SPTB, SPTBN1, SRRM1, SRSF1, SRSF10, SRSF3, SRSF4, SRSF5, SRSF6, SRSF7, SRSF9, SSH2, SSRP1, STAU2, STIM2, STKLD1, SUPT16H, SVIL, SYNCRIP, TADA2B, TBL3, TCP1, TDRD3, THRAP3, TLE1, TMOD3, TPRN, TRA2A, TRA2B, TRIM28, TSLIG3A, TTC29, TUBA1A, TUBB, TUBB1, TUBB2A, TUBB3, TUBB4A, TWF1, TXN, U2AF2, U2SURP, UBA52, UPF1, UPF2, USP10, USP7, UTP14A, VCP, VIM, VIRMA, WDR1, WTAP, XRCC5, XRCC6, YBX1, YTHDC1, ZC3H13, ZC3HAV1, ZNF318, ZNF326, ZNF638

Column: NIHMS2125815-supplement-5.xlsx-Peptides_-_proteins-Unnamed_17
Genes (543): AATF, ACIN1, ACTA2, ACTB, ADAMTS16, ADAR, AGO1, AGO2, AGO3, ALDH16A1, ALYREF, ANXA2, AP2A1, AP2B1, AP4E1, AQR, ARFIP1, ARHGEF2, ASCC3, ATAD3A, ATP2B4, ATXN2, ATXN2L, AURKA, BCLAF1, BLMH, BMS1, BOP1, BUD13, BYSL, C11orf98, C1orf35, CAD, CALD1, CAPRIN1, CARD11, CARMIL2, CASC3, CAT, CBLL1, CCNK, CCT2, CCT3, CCT4, CCT5, CCT6A, CCT7, CCT8, CDC5L, CDK13, CDSN, CEP85, CFAP20, CHD3, CHD4, CHERP, CHTOP, CLASRP, CLK2, CLK3, CLTC, CNOT1, CORO1C, CPSF1, CPSF2, CPSF3, CPSF6, CPSF7, CRNKL1, CSDE1, CSTF1, CSTF3, CWC22, DBN1, DDX1, DDX17, DDX18, DDX21, DDX23, DDX27, DDX39B, DDX3X, DDX3Y, DDX41, DDX47, DDX5, DDX50, DDX52, DDX54, DDX56, DDX6, DGCR8, DHX15, DHX16, DHX30, DHX36, DHX37, DHX57, DHX8, DHX9, DIMT1, DKC1, DLGAP3, DNAJA1, DNAJC9, EEF1A1, EEF2, EFTUD2, EIF2AK2, EIF3A, EIF3B, EIF3C, EIF3D, EIF3E, EIF3F, EIF3G, EIF3H, EIF3I, EIF3K, EIF3L, EIF3M, EIF4A1, EIF4A2, EIF4A3, EIF4G1, EIF4G2, EIF4G3, ELAVL1, ELOA, EPHB4, ERH, EWSR1, EXOSC10, FAM120A, FAM120C, FAU, FBL, FBXO11, FBXO3, FIP1L1, FMR1, FRG1, FTSJ3, FUBP1, FUBP3, FXR1, FXR2, G3BP1, G3BP2, GAPDH, GEMIN5, GFPT1, GLYR1, GNL3, GPATCH4, GRWD1, GTPBP4, H1-1, H1-10, H1-2, H1-5, H2AC1, H2AC4, H2BC1, H2BC3, H3-4, H4C1, HADHA, HADHB, HDAC1, HELZ, HERC2, HNRNPA0, HNRNPA1, HNRNPA1L2, HNRNPA2B1, HNRNPA3, HNRNPAB, HNRNPC, HNRNPCL3, HNRNPD, HNRNPDL, HNRNPF, HNRNPH1, HNRNPH2, HNRNPK, HNRNPL, HNRNPM, HNRNPR, HNRNPU, HNRNPUL1, HNRNPUL2, HP1BP3, HSPA1A, HSPA1L, HSPA2, HSPA5, HSPA8, HSPA9, HSPD1, IK, IKZF1, ILF2, ILF3, IRF2BPL, KDM3B, KEAP1, KHDRBS1, KHSRP, KIF2A, KNOP1, KPNA2, KPNB1, KRR1, KTI12, LARP1, LARP1B, LARP4, LARP4B, LARP7, LBR, LMNB1, LSM12, LUC7L, LUC7L2, LUC7L3, LYAR, LYZ, MAGOHB, MAP7D1, MATR3, MCRIP2, MIS18BP1, MOV10, MRPL3, MRPS22, MRPS9, MTDH, MTREX, MYBBP1A, MYO1G, NASP, NAT10, NCBP1, NCBP3, NCOA5, NEDD4, NEDD4L, NIFK, NKRF, NOL6, NOM1, NONO, NOP14, NOP2, NOP56, NOP58, NOP9, NPM1, NSUN2, NSUN5, NUCLEOLIN, NUDT21, NUFIP2, NUSAP1, OR9G4, OSBPL3, PABPC1, PABPC4, PABPC4L, PABPN1, PAN3, PARP2, PCBP1, PCBP2, PCF11, PDCD11, PGAM5, PLRG1, PNN, POLDIP3, POLR2A, POLR2B, POP1, PPP1CA, PRDX1, PRKRA, PRMT1, PRMT5, PRPF19, PRPF4, PRPF40A, PRPF8, PRRC2A, PRRC2B, PRRC2C, PRSS1, PRSS3, PSPC1, PTBP1, PTBP3, PUF60, PURA, PURB, PWP2, PYCR1, PYCR2, R3HDM1, RACK1, RALGAPB, RALY, RBBP6, RBM10, RBM12B, RBM14, RBM15, RBM15B, RBM17, RBM22, RBM25, RBM27, RBM28, RBM39, RBM45, RBM5, RBM6, RBM8A, RBMS1, RBMX, RC3H1, RFC1, RIOX1, RNH1, RNPS1, RPA1, RPL10, RPL10A, RPL10L, RPL11, RPL12, RPL13, RPL13A, RPL14, RPL15, RPL17, RPL18, RPL18A, RPL19, RPL21, RPL22, RPL23, RPL23A, RPL24, RPL26, RPL26L1, RPL27, RPL27A, RPL28, RPL29, RPL3, RPL31, RPL32, RPL34, RPL35, RPL35A, RPL37A, RPL38, RPL4, RPL6, RPL7, RPL7A, RPL7L1, RPL8, RPL9, RPLP0, RPLP1, RPLP2, RPS10, RPS11, RPS12, RPS13, RPS14, RPS15, RPS15A, RPS16, RPS17, RPS18, RPS2, RPS20, RPS23, RPS24, RPS25, RPS26, RPS27L, RPS3, RPS3A, RPS4X, RPS6, RPS7, RPS8, RPS9, RRP12, RRP1B, RSBN1L, RSL1D1, RTCB, RTRAF, SAFB, SAFB2, SAP18, SART1, SART3, SCAF11, SCAF4, SECISBP2L, SERBP1, SF1, SF3A1, SF3A3, SF3B1, SF3B2, SF3B3, SF3B4, SF3B6, SFPQ, SH2D5, SHROOM3, SLC25A3, SLC25A4, SLC25A5, SLC25A6, SLTM, SMG6, SMU1, SNIP1, SNRNP200, SNRNP35, SNRNP40, SNRPA1, SNRPB, SNRPD2, SNRPD3, SNRPE, SON, SPEG, SPOP, SPOUT1, SRPK1, SRPK2, SRRM1, SRRM2, SRRT, SRSF1, SRSF10, SRSF2, SRSF3, SRSF4, SRSF5, SRSF6, SRSF7, SRSF9, STAU1, STAU2, STIM1, STIM2, STRBP, SUGP2, SYNCRIP, TADA2B, TARDBP, TASOR2, TBL3, TBR1, TCP1, TDRD3, TENT2, THOC2, THOC6, THRAP3, TLE1, TMC3, TNRC6A, TNRC6B, TOP1, TOP2B, TOP3A, TOP3B, TRA2A, TRA2B, TRIM27, TRIM28, TRIP12, TSLIG3A, TSR1, TUBA1A, TUBA1B, TUBB, TUBB1, TUBB2A, TUBB3, TUBB4A, TUFM, U2AF1, U2AF2, U2SURP, UBA52, UBAP2L, UPF1, UPF2, UPF3B, USP10, USP7, UTP14A, UTP18, VIM, VIRMA, VRK1, WDR3, WDR33, WDR36, WTAP, XAB2, XIRP2, XRCC5, XRCC6, XRN1, XRN2, YBX1, YLPM1, YTHDC2, YTHDF2, ZC3H11A, ZC3H13, ZC3H14, ZC3H18, ZC3H8, ZC3HAV1, ZCCHC3, ZCCHC8, ZFR, ZNF318, ZNF326, ZNF638

Column: NIHMS2125815-supplement-5.xlsx-Peptides_-_proteins-Unnamed_24
Genes (324): ACIN1, ACTA2, ACTB, ACTN1, ACTN4, ACTR2, ACTR3, ADAR, ANXA2, ARHGAP11A, ARHGEF1, ARHGEF2, ARPC2, ATAD3A, ATAD3B, ATXN2L, AZGP1, BCLAF1, BLM, BLMH, BST2, CAD, CAPRIN1, CAPZA1, CAPZA2, CAPZB, CAT, CCDC88C, CDC5L, CEP131, CEP135, CFL1, CLK3, COIL, CORO1C, CORO2A, CPA4, CPSF1, CPSF2, CRNKL1, CSTF3, DARS1, DBN1, DBT, DDX1, DDX17, DDX18, DDX21, DDX23, DDX5, DDX50, DDX6, DES, DHX15, DHX30, DHX36, DHX8, DHX9, DLAT, DNAJC13, DNAJC9, EEF1A1, EEF2, EFHD1, EFHD2, EFTUD2, EHD1, EIF2AK2, EIF4A1, EIF4A3, ELAVL1, EPRS1, F5, FAM120A, FIP1L1, FLII, FLNA, FLOT1, FMR1, FXR1, FXR2, G3BP1, G3BP2, GAPDH, GGH, GNAI1, GNAI2, GNAI3, GNAQ, GNB1, GOLGA2, GOLGA3, GSN, GTF2I, GTPBP4, H1-1, H1-10, H1-2, H1-5, H2AC1, H2BC3, H3-4, H4C1, HADHA, HIP1R, HNRNPA1L2, HNRNPA2B1, HNRNPA3, HNRNPC, HNRNPCL3, HNRNPF, HNRNPH1, HNRNPK, HNRNPL, HNRNPM, HNRNPR, HNRNPU, HNRNPUL1, HSD17B4, HSP90AA1, HSPA1L, HSPA2, HSPA5, HSPA8, HSPA9, HSPD1, ILF2, ILF3, IMPDH2, IQCB1, KARS1, KEAP1, KPNA1, KPNA2, KPNB1, LARP1, LARP4B, LCK, LCP1, LIMA1, LMNB1, LMNB2, LMO7, LONP2, LRCH4, LUC7L2, LUZP1, MACROH2A1, MAGOHB, MATR3, MCM5, MOV10, MPRIP, MX1, MYBBP1A, MYH10, MYH11, MYH9, MYL12A, MYO18A, MYO1C, MYO1G, NAT10, NCBP1, NCBP3, NOL6, NOLC1, NOP2, NOP56, NOP58, NPM1, NUCLEOLIN, NUFIP2, NUP50, PABPC1, PABPC4, PAG1, PALM2AKAP2, PGAM5, PLBD1, PLEC, PNN, POLDIP3, PPP1CA, PPP1CB, PPP1R12A, PPP1R9B, PRDX1, PRDX2, PRMT5, PRPF19, PRPF40A, PRPF6, PRPF8, PRPH, PTBP1, PURA, PWP2, RALY, RARS1, RASAL3, RBM14, RBM15, RBM39, RBM8A, RBMX, RMI1, RNH1, RNPS1, RPA1, RPA2, RPA3, RPL10A, RPL12, RPL13, RPL14, RPL15, RPL18, RPL19, RPL23A, RPL26L1, RPL27, RPL3, RPL31, RPL4, RPL6, RPL7, RPL7A, RPLP0, RPS13, RPS14, RPS16, RPS18, RPS2, RPS25, RPS3, RPS3A, RPS4X, RPS6, RPS8, RPS9, RSL1D1, RTCB, SAFB, SAP18, SF3A1, SF3A3, SF3B1, SF3B2, SF3B3, SF3B4, SIPA1L1, SLC25A4, SLC25A5, SMC1A, SMC3, SNRNP200, SNRPA1, SNRPB, SNW1, SPECC1L, SPTAN1, SPTBN1, SRPK1, SRSF1, SRSF10, SRSF3, SRSF7, SSBP1, SSH2, SSRP1, STAU1, STAU2, SVIL, SYNCRIP, TADA2B, TBC1D4, TBL3, TDRD3, TFCP2, THBS1, THOC1, THOC2, THRAP3, TMOD3, TMPO, TOP1, TOP3A, TRA2A, TRA2B, TRIM27, TRIM28, TSLIG3A, TUBA1A, TUBB, TUBB1, TUBB2A, TUBGCP2, TWF1, TWNK, TXN, U2AF2, U2SURP, UBA52, UGP2, UNC45A, UPF1, UPF3B, USP10, USP7, UTP14A, VCP, VIM, VPS35, WDR3, WTAP, XAB2, XRCC5, XRCC6, YBX1, ZC3HAV1, ZCCHC3, ZFR, ZNF326

Column: NIHMS2125815-supplement-5.xlsx-Peptides_-_proteins-Unnamed_33
Genes (250): ACIN1, ACTA2, ACTB, ACTN1, ACTN4, ACTR3, ANXA2, AP4E1, ATAD3A, ATXN2, ATXN2L, BCLAF1, BLMH, CAPRIN1, CAPZA1, CAPZA2, CAPZB, CARD11, CASC3, CAT, CCT2, CCT3, CCT4, CCT6A, CCT7, CCT8, CEP85, CFL1, CORO1C, CORO2A, CPSF1, DBN1, DDX1, DDX17, DDX21, DDX3X, DDX3Y, DDX5, DDX50, DDX54, DDX6, DHX15, DHX30, DHX36, DHX8, DHX9, DOCK8, EEF1A1, EFHD2, EFTUD2, EIF3A, EIF3B, EIF3C, EIF3D, EIF3E, EIF3F, EIF3G, EIF3H, EIF3I, EIF3K, EIF3L, EIF3M, EIF4A1, EIF4A3, EIF4G1, F5, FAM120A, FIP1L1, FLII, FLNA, FLOT2, FMR1, FXR1, FXR2, G3BP1, G3BP2, GAPDH, GNAI2, GNAI3, GNB1, GSN, H1-2, H1-5, H2AC1, H2AC4, H2AZ2, H2BC3, H3-4, H4C1, HNRNPF, HNRNPH1, HNRNPK, HNRNPM, HNRNPU, HSPA1A, HSPA1L, HSPA2, HSPA5, HSPA8, HSPA9, HSPD1, IKZF1, IKZF2, LARP1, LARP4, LARP4B, LCP1, LIMA1, LMNB1, LMO7, LRCH4, LSM12, LUC7L3, MATR3, MCRIP2, MFGE8, MOV10, MYH10, MYH9, MYO18A, MYO1C, MYO1G, NEDD4, NEDD4L, NOM1, NONO, NOP56, NPM1, NUCLEOLIN, NUFIP2, PABPC1, PABPC4, PALM2AKAP2, PGAM5, PNN, POF1B, POLDIP3, PPP1CA, PPP1R12A, PPP1R9B, PRDX1, PRMT1, PRPF8, PRPH, PRRC2A, PRRC2B, PRRC2C, PYCR1, PYCR2, RBM15, RBM17, RBM39, RBM6, RBMX, RIOX1, RNH1, RPL12, RPL13, RPL14, RPL15, RPL17, RPL18, RPL19, RPL23, RPL23A, RPL24, RPL26L1, RPL27, RPL29, RPL3, RPL34, RPL4, RPL6, RPL7, RPL7A, RPL8, RPLP0, RPLP1, RPS13, RPS14, RPS15A, RPS16, RPS18, RPS2, RPS24, RPS3, RPS3A, RPS4X, RPS6, RPS8, RPS9, RTCB, RTRAF, SAFB, SF3A1, SF3B1, SF3B2, SF3B3, SF3B4, SFPQ, SIPA1L1, SMR3B, SNRNP200, SPTAN1, SPTBN1, SRSF1, SRSF10, SRSF3, SRSF4, SRSF5, SRSF6, SRSF7, SRSF9, SSH2, SSRP1, STAU2, STIM2, SUPT16H, SVIL, TADA2B, TCP1, TDRD3, THRAP3, TLE1, TMOD3, TPRN, TRA2A, TRA2B, TSLIG3A, TUBA1A, TUBB, TUBB1, TUBB2A, TUBB3, TWF1, U2SURP, UBA52, UPF1, UPF2, USP10, USP7, VCP, VIM, VIRMA, WTAP, XRCC5, XRCC6, YBX1, ZC3H13, ZC3HAV1

Column: NIHMS2125815-supplement-5.xlsx-Peptides_-_proteins-Unnamed_35
Genes (78): AP4E1, ATXN2, CARD11, CASC3, CCT2, CCT3, CCT4, CCT6A, CCT7, CCT8, CEP85, DDX3X, DDX3Y, DDX54, DOCK8, EIF3B, EIF3C, EIF3D, EIF3E, EIF3F, EIF3G, EIF3H, EIF3I, EIF3K, EIF3L, EIF3M, EIF4G1, FAM107B, FLOT2, H2AC4, H2AZ2, HSPA1A, IKZF1, IKZF2, LARP4, LSM12, LUC7L3, MCRIP2, MFGE8, NEDD4, NEDD4L, NOM1, NONO, POF1B, PRMT1, PRRC2A, PRRC2B, PRRC2C, PYCR1, PYCR2, RBM17, RBM6, RIOX1, RPL17, RPL23, RPL24, RPL29, RPL34, RPL8, RPLP1, RPS15A, RPS24, RTRAF, SFPQ, SMR3B, SRSF4, SRSF5, SRSF6, SRSF9, STIM2, SUPT16H, TCP1, TLE1, TPRN, TUBB3, UPF2, VIRMA, ZC3H13

Column: NIHMS2125815-supplement-5.xlsx-Peptides_-_proteins-Unnamed_42
Genes (410): ACIN1, ACTA2, ACTB, ADAR, AGO1, AGO2, AGO3, ALYREF, ANXA2, AP2A1, AP2B1, AP4E1, AQR, ARHGEF2, ASCC3, ATAD3A, ATXN2, ATXN2L, BCLAF1, BMS1, BOP1, BUD13, BYSL, CAPRIN1, CARD11, CASC3, CBLL1, CCNK, CCT2, CCT5, CCT6A, CCT7, CCT8, CDC5L, CDK13, CEP85, CHD3, CHERP, CHTOP, CLK3, CORO1C, CPSF1, CPSF2, CPSF3, CPSF6, CPSF7, CSDE1, CSTF3, CWC22, DBN1, DDX1, DDX17, DDX18, DDX21, DDX39B, DDX3X, DDX3Y, DDX41, DDX5, DDX50, DDX52, DDX54, DDX6, DHX15, DHX30, DHX36, DHX57, DHX8, DHX9, DIMT1, DKC1, DNAJC9, EEF1A1, EEF2, EFTUD2, EIF2AK2, EIF3A, EIF3B, EIF3C, EIF3D, EIF3E, EIF3F, EIF3G, EIF3H, EIF3I, EIF3K, EIF3L, EIF3M, EIF4A1, EIF4A3, EIF4G1, EIF4G3, ELAVL1, ELOA, ERH, EWSR1, FAM120A, FAM120C, FBL, FIP1L1, FMR1, FUBP1, FUBP3, FXR1, FXR2, G3BP1, G3BP2, GAPDH, GLYR1, GNL3, GPATCH4, GTPBP4, H1-1, H1-10, H1-2, H1-5, H2AC1, H2BC1, H2BC3, H3-4, H4C1, HADHA, HELZ, HNRNPA0, HNRNPA1, HNRNPA1L2, HNRNPA2B1, HNRNPA3, HNRNPAB, HNRNPC, HNRNPCL3, HNRNPD, HNRNPDL, HNRNPF, HNRNPH1, HNRNPH2, HNRNPK, HNRNPL, HNRNPM, HNRNPR, HNRNPU, HNRNPUL1, HNRNPUL2, HP1BP3, HSPA1A, HSPA1L, HSPA2, HSPA5, HSPA8, HSPA9, HSPD1, IK, IKZF1, ILF2, ILF3, KEAP1, KHDRBS1, KHSRP, KPNA2, KPNB1, KRR1, KTI12, LARP1, LARP1B, LARP4, LARP4B, LMNB1, LSM12, LUC7L, LUC7L2, LUC7L3, LYAR, MAGOHB, MAP7D1, MATR3, MCRIP2, MOV10, MRPS9, MTDH, MYBBP1A, MYO1G, NAT10, NCBP1, NCBP3, NCOA5, NEDD4, NEDD4L, NIFK, NKRF, NOL6, NOM1, NONO, NOP14, NOP2, NOP56, NOP58, NPM1, NUCLEOLIN, NUDT21, NUFIP2, PABPC1, PABPC4, PABPC4L, PABPN1, PAN3, PCBP1, PCF11, PDCD11, PGAM5, PNN, POLDIP3, POLR2A, POP1, PPP1CA, PRKRA, PRMT1, PRPF19, PRPF40A, PRPF8, PRRC2A, PRRC2B, PRRC2C, PSPC1, PTBP1, PUF60, PURA, PWP2, PYCR1, PYCR2, R3HDM1, RALGAPB, RALY, RBBP6, RBM10, RBM12B, RBM14, RBM15, RBM15B, RBM17, RBM25, RBM27, RBM28, RBM39, RBM45, RBM5, RBM6, RBM8A, RBMX, RFC1, RIOX1, RNH1, RNPS1, RPA1, RPL10, RPL10A, RPL12, RPL13, RPL13A, RPL14, RPL15, RPL17, RPL18, RPL19, RPL21, RPL22, RPL23, RPL23A, RPL24, RPL26L1, RPL27, RPL27A, RPL3, RPL31, RPL32, RPL35, RPL4, RPL6, RPL7, RPL7A, RPL8, RPLP0, RPLP1, RPLP2, RPS11, RPS12, RPS13, RPS14, RPS15, RPS15A, RPS16, RPS17, RPS18, RPS2, RPS20, RPS24, RPS25, RPS3, RPS3A, RPS4X, RPS6, RPS7, RPS8, RPS9, RRP12, RRP1B, RSBN1L, RSL1D1, RTCB, RTRAF, SAFB, SAFB2, SART1, SART3, SCAF4, SECISBP2L, SERBP1, SF1, SF3A1, SF3B1, SF3B2, SF3B3, SF3B4, SF3B6, SFPQ, SHROOM3, SLC25A4, SLC25A5, SLTM, SMG6, SMU1, SNRNP200, SNRPA1, SNRPB, SNRPD3, SON, SPOP, SPOUT1, SRPK1, SRPK2, SRRM1, SRRT, SRSF1, SRSF10, SRSF2, SRSF3, SRSF4, SRSF5, SRSF6, SRSF7, SRSF9, STAU1, STAU2, STIM2, STRBP, SYNCRIP, TBL3, TCP1, TDRD3, THOC2, THRAP3, TLE1, TNRC6A, TOP1, TOP3B, TRA2A, TRA2B, TRIM27, TRIP12, TSLIG3A, TUBA1A, TUBB, TUBB2A, TUBB3, U2AF1, U2AF2, U2SURP, UBA52, UBAP2L, UPF1, UPF2, UPF3B, USP10, USP7, UTP14A, UTP18, VIM, VIRMA, WDR3, WDR33, WDR36, WTAP, XAB2, XRCC5, XRCC6, XRN1, XRN2, YBX1, YLPM1, YTHDC2, YTHDF2, ZC3H11A, ZC3H13, ZC3H14, ZC3H18, ZC3H8, ZC3HAV1, ZCCHC3, ZFR, ZNF318, ZNF326

Column: NIHMS2125815-supplement-5.xlsx-Peptides_-_proteins-Unnamed_44
Genes (211): AGO1, AGO2, AGO3, ALYREF, AP2A1, AP2B1, AP4E1, AQR, ASCC3, ATXN2, BMS1, BOP1, BUD13, BYSL, CARD11, CASC3, CBLL1, CCNK, CCT2, CCT5, CCT6A, CCT7, CCT8, CDK13, CEP85, CHD3, CHERP, CHTOP, CPSF3, CPSF6, CPSF7, CSDE1, CWC22, DDX39B, DDX3X, DDX3Y, DDX41, DDX52, DDX54, DHX57, DIMT1, DKC1, EIF3A, EIF3B, EIF3C, EIF3D, EIF3E, EIF3F, EIF3G, EIF3H, EIF3I, EIF3K, EIF3L, EIF3M, EIF4G1, EIF4G3, ELOA, ERH, EWSR1, FAM107B, FAM120C, FBL, FUBP1, FUBP3, GLYR1, GNL3, GPATCH4, H2BC1, HELZ, HNRNPA0, HNRNPA1, HNRNPAB, HNRNPD, HNRNPDL, HNRNPH2, HNRNPUL2, HP1BP3, HSPA1A, IK, IKZF1, KHDRBS1, KHSRP, KRR1, KTI12, LARP1B, LARP4, LSM12, LUC7L, LUC7L3, LYAR, MAP7D1, MCRIP2, MRPS9, MTDH, NCOA5, NEDD4, NEDD4L, NIFK, NKRF, NOM1, NONO, NOP14, NUDT21, PABPC4L, PABPN1, PAN3, PCBP1, PCF11, PDCD11, POLR2A, POP1, PRKRA, PRMT1, PRRC2A, PRRC2B, PRRC2C, PSPC1, PUF60, PYCR1, PYCR2, R3HDM1, RALGAPB, RBBP6, RBM10, RBM12B, RBM15B, RBM17, RBM25, RBM27, RBM28, RBM45, RBM5, RBM6, RFC1, RIOX1, RPL10, RPL13A, RPL17, RPL21, RPL22, RPL23, RPL24, RPL27A, RPL32, RPL35, RPL8, RPLP1, RPLP2, RPS11, RPS12, RPS15, RPS15A, RPS17, RPS20, RPS24, RPS7, RRP12, RRP1B, RSBN1L, RTRAF, SAFB2, SART1, SART3, SCAF4, SECISBP2L, SERBP1, SF1, SF3B6, SFPQ, SHROOM3, SLTM, SMG6, SMU1, SNRPD3, SON, SPOP, SPOUT1, SRPK2, SRRM1, SRRT, SRSF2, SRSF4, SRSF5, SRSF6, SRSF9, STIM2, STRBP, TCP1, TLE1, TNRC6A, TOP3B, TRIP12, TUBB3, U2AF1, UBAP2L, UPF2, UTP18, VIRMA, WDR33, WDR36, XRN1, XRN2, YLPM1, YTHDC2, YTHDF2, ZC3H11A, ZC3H13, ZC3H14, ZC3H18, ZC3H8, ZNF318

Column: NIHMS2125815-supplement-5.xlsx-Peptides_-_proteins-proteins
Genes (77): AP4E1, ATXN2, CARD11, CASC3, CCT2, CCT3, CCT4, CCT6A, CCT7, CCT8, CEP85, DDX3X, DDX3Y, DDX54, DOCK8, EIF3B, EIF3C, EIF3D, EIF3E, EIF3F, EIF3G, EIF3H, EIF3I, EIF3K, EIF3L, EIF3M, EIF4G1, FLOT2, H2AC4, H2AZ2, HSPA1A, IKZF1, IKZF2, LARP4, LSM12, LUC7L3, MCRIP2, MFGE8, NEDD4, NEDD4L, NOM1, NONO, POF1B, PRMT1, PRRC2A, PRRC2B, PRRC2C, PYCR1, PYCR2, RBM17, RBM6, RIOX1, RPL17, RPL23, RPL24, RPL29, RPL34, RPL8, RPLP1, RPS15A, RPS24, RTRAF, SFPQ, SMR3B, SRSF4, SRSF5, SRSF6, SRSF9, STIM2, SUPT16H, TCP1, TLE1, TPRN, TUBB3, UPF2, VIRMA, ZC3H13

Column: NIHMS2125815-supplement-5.xlsx-Peptides_-_proteins-proteins_1
Genes (209): AGO1, AGO2, AGO3, ALYREF, AP2A1, AP2B1, AP4E1, AQR, ASCC3, ATXN2, BMS1, BOP1, BUD13, BYSL, CARD11, CASC3, CBLL1, CCNK, CCT2, CCT5, CCT6A, CCT7, CCT8, CDK13, CEP85, CHD3, CHERP, CHTOP, CPSF3, CPSF6, CPSF7, CSDE1, CWC22, DDX39B, DDX3X, DDX3Y, DDX41, DDX52, DDX54, DHX57, DIMT1, DKC1, EIF3B, EIF3C, EIF3D, EIF3E, EIF3F, EIF3G, EIF3H, EIF3I, EIF3K, EIF3L, EIF3M, EIF4G1, EIF4G3, ELOA, ERH, EWSR1, FAM120C, FBL, FUBP1, FUBP3, GLYR1, GNL3, GPATCH4, H2BC1, HELZ, HNRNPA0, HNRNPA1, HNRNPAB, HNRNPD, HNRNPDL, HNRNPH2, HNRNPUL2, HP1BP3, HSPA1A, IK, IKZF1, KHDRBS1, KHSRP, KRR1, KTI12, LARP1B, LARP4, LSM12, LUC7L, LUC7L3, LYAR, MAP7D1, MCRIP2, MRPS9, MTDH, NCOA5, NEDD4, NEDD4L, NIFK, NKRF, NOM1, NONO, NOP14, NUDT21, PABPC4L, PABPN1, PAN3, PCBP1, PCF11, PDCD11, POLR2A, POP1, PRKRA, PRMT1, PRRC2A, PRRC2B, PRRC2C, PSPC1, PUF60, PYCR1, PYCR2, R3HDM1, RALGAPB, RBBP6, RBM10, RBM12B, RBM15B, RBM17, RBM25, RBM27, RBM28, RBM45, RBM5, RBM6, RFC1, RIOX1, RPL10, RPL13A, RPL17, RPL21, RPL22, RPL23, RPL24, RPL27A, RPL32, RPL35, RPL8, RPLP1, RPLP2, RPS11, RPS12, RPS15, RPS15A, RPS17, RPS20, RPS24, RPS7, RRP12, RRP1B, RSBN1L, RTRAF, SAFB2, SART1, SART3, SCAF4, SECISBP2L, SERBP1, SF1, SF3B6, SFPQ, SHROOM3, SLTM, SMG6, SMU1, SNRPD3, SON, SPOP, SPOUT1, SRPK2, SRRM1, SRRT, SRSF2, SRSF4, SRSF5, SRSF6, SRSF9, STIM2, STRBP, TCP1, TLE1, TNRC6A, TOP3B, TRIP12, TUBB3, U2AF1, UBAP2L, UPF2, UTP18, VIRMA, WDR33, WDR36, XRN1, XRN2, YLPM1, YTHDC2, YTHDF2, ZC3H11A, ZC3H13, ZC3H14, ZC3H18, ZC3H8, ZNF318
